Paper: PMC11735407 (part 5 of 6)
Source: Rummagene, which extracts columns of genes from supplementary tables. Genes are given as human symbols even where the study used another organism, and not in the table's order.

Column: 41588_2024_2025_MOESM3_ESM.xlsx-S9-Unnamed_6
Genes (1765): DPP8, SLC38A2, DNLZ, NUDCD3, UBA5, MT-CO3, PYM1, SPINT1, HMGN1, MTFR1L, INSIG1, RNF7, RASEF, MRFAP1L2, PSMD7, ZDHHC3, SLC25A24, GLUL, COA4, BCL2L11, RAB37, CACNG4, LATS1, NUDT15, PDCD4, PANX1, RNLS, UBTD1, TBC1D30, TCF20, CYP51A1, EIF4E2, ADAM15, SARS1, GALNT7, ZNF296, BAG6, SSH2, HERPUD2, CAGE1, RABL6, FANCF, AP4E1, HMG20B, TMLHE, LNX2, MRPS34, DDX39B, RAB27A, SQSTM1, ATP5ME, MCC, PTPN3, MSH5, PPP1R15B, LRRC42, ENO1, ZNF24, ST8SIA6, CIMAP1B, PRORP, TAOK1, MIF, CNTRL, SFMBT1, TBX2, SEPHS1, UGCG, TGFBR1, DCPS, IDH3G, FXYD3, ORMDL1, FBXL16, HDLBP, BCL7A, BORCS6, MEIG1, CYP20A1, RIC8A, DUSP28, EEF1AKMT1, CIP2A, SPCS3, POLR3K, KHDC1, ARAF, PAPOLA, PCBP4, CPEB2, PNRC2, SCRN1, CCDC170, DPP9, CAMTA2, MRPS18B, PARD3, S100A11, PHPT1, IST1, RBM26, NADK, SP2, SEMA4C, GCFC2, BMP7, PER2, DDX43, TRIB3, JARID2, MBLAC2, WAC, INO80B, SRRM2, SHC1, KLHL21, CIRBP, MEIS2, MCM9, LOC128125822, INTS11, NEMP2, MAPK1IP1L, RNF19A, HEXIM1, TPRG1L, EPC1, ZNF181, CAPZA1, USP16, MORF4L2, UBE2Q2, VPS37C, TMSB4X, CGGBP1, APBB3, SAMD12, MED19, ZNF696, SSNA1, SRSF1, COQ4, ZKSCAN5, SLC38A1, ABCC10, FDXACB1, VDAC1, PPM1A, ETAA1, TNPO3, SLC20A2, CPT1A, PLEKHJ1, ZNF460, CNNM3, GNG12, STT3B, CLHC1, HNRNPDL, NAP1L1, ST3GAL1, PTPRU, DOT1L, NSMCE4A, CAST, ACTG1, THAP8, TSC22D2, E2F5, IQANK1, WWP1, VAV2, ASB1, SLC7A2, MSI2, PLEC, CDH3, ROGDI, EXO5, GSN, HOOK3, EIF3B, ATP9A, RFX1, CBLL1, SLC48A1, MECOM, COPE, ZFHX3, LRRC8D, SLC25A21, CDKN2A, H1-10, PDAP1, GLYR1, OSBPL10, RBPMS, RHOV, GATA3, EMC10, THNSL1, COX6C, SRSF9, CDC50B, FAM177A1, ZFP36L2, AK8, ABHD5, RPS29, ZBTB26, DEAF1, BIN3, MGAT1, MIOS, C6orf120, NRBP1, GSTZ1, MMP17, ATG3, BRF1, IDI1, HIF1A, TEDC1, MRPL27, PSMC5, SLC4A2, RNPS1, ZNF653, ZBTB45, PPP1R10, NXF1, MLPH, SETD6, BRMS1L, TCF25, ELOVL6, EPAS1, CARD8, STK35, MON1B, HSF1, ATXN2, ZFAND1, ASAP2, TBC1D17, RIPK1, ZNF524, BIRC6, STOM, KRT18, DUSP12, CLDN4, RSPH3, SVBP, ATP6V1E2, ANKRD54, FAM234A, MEMO1, MYC, ILRUN, ITPKC, JPH1, GTF3C2, EPHB4, LTAP1, NRIP1, MFSD11, POLI, RCC2, SUPT7L, PACS1, DYNC1LI1, GNGT1, LIN9, THAP9, TRIQK, RAB14, PAFAH1B3, CYSRT1, BICRA, ACTRT3, PIK3IP1, PTPRK, HNRNPH3, RAB6A, YTHDF2, SRSF2, HNRNPF, FBP1, REV3L, MID2, LIG3, TFF1, UBC, SVIP, SAMD11, GOT2, ENTPD5, PPIG, PHLDA3, ZNF142, TPD52L1, CTC1, RSRC1, TMED8, PDCD6IP, LLGL2, WDR37, NDUFB2, SHANK2, MYOF, CHRAC1, RAB11B, UBE2Z, EIF2AK3, RPL7, TMED1, GTF2H1, CACNB3, POLR3C, VWCE, LNPEP, DLG1, FBXO34, NPR1, KIF4A, GPS1, UBAP2L, RNPEP, ALOX15, ADI1, ZNF575, CEBPB, MYO19, SRP72, RPAIN, ZNF565, RAD17, TIGD5, PRDM16, TECPR1, NUMA1, DUSP4, ARRDC1, DIDO1, ICA1, MYL12B, FUNDC2, NPNT, HMGXB3, FAM110A, EXOC5, PABIR2, YY1, DYRK1A, CDK6, MIS18BP1, HECW2, GSPT1, NFE2L2, FOXJ3, DZIP3, DCPH1, DMTF1, ASCL1, KMT2E, DST, DOK7, RBM33, MT-ND4, ATP5PF, AHNAK, KICS2, EXOSC4, MBOAT7, SLC22A5, ESYT1, ZBTB43, DDAH1, C1orf122, SLC27A3, ZNF48, PHLPP2, DNAJB6, NCBP2AS2, HLCS, P4HTM, USP32, ZGPAT, TM9SF1, SLC35E2B, ING1, NAXD, ZNF219, TUBGCP3, NGLY1, UQCC3, METTL25B, PPP2R5C, ZNF367, FBXW11, UNC13B, YBEY, TPM4, RRM2, ARMC10, GABPB1, ISCU, TMA7, ARHGAP10, SOX4, NUTF2, TNFRSF11B, RTL8B, CXCL16, SNX29, TRPS1, SLCO3A1, NAV1, DHRS12, FBXL3, PMEPA1, ANK3, FBXW5, SPAG7, CELF1, ZSCAN31, VAMP5, FADD, SERF2, SMC4, SENP1, ZNF337, APH1A, TMPO, RPP40, RAB40C, RUNX1, ARFGEF3, INO80D, RPA3, ABCA1, ZBTB1, MAPK15, DPY19L3, SENP7, MTIF3, METTL18, MT-ND5, PDF, VPS26B, PLEKHG4, LUC7L2, YTHDF3, TMUB2, SUPT16H, ACOT7, TSR1, ATP6AP1, DHX32, BRWD1, CKB, FLNA, RUNX2, MTA2, HEATR6, COQ10B, MIDEAS, CAPN12, RNPEPL1, NR4A2, STX16, RXRB, SEPTIN9, CFAP90, GULP1, HIRIP3, GALNT6, VPS36, CD2AP, CEP95, PPP1R7, DUT, FAM120A, PNRC1, CDK2AP2, KCNK6, ATP5IF1, MPST, STBD1, GPATCH3, FAM13B, HIPK1, TET3, IDUA, PITPNB, ADCY1, DUS4L-BCAP29, VPS33B, ABHD18, MSH3, MRPL20, EIF5, ETFDH, FMC1, IL17D, CNOT2, DLG5, UFC1, RGS20, TTC7A, NXT1, HIGD2A, ANO10, IRF2BPL, RHOD, SPIN1, BSG, IL11, DNAJC30, CES2, BBC3, HIP1R, NFS1, CAAP1, CORO1A, PRIM1, SOX3, ZNF487, RPS27L, NMD3, ACTB, SNX5, TMEM51, CCNG2, GNAS, MIER1, ANKIB1, PXMP2, CHCHD5, MARK2, UBE2M, SLC26A11, ALDH1A3, MB21D2, DXO, FOXM1, ATP5F1D, CUL4A, NRCAM, IGF1R, CCNI, ASAH1, CBX1, UBE2D3, COG7, PFN2, TSC22D3, GINS3, POC1B, NR2C2, TMEM167B, CHMP4B, NAPEPLD, MAFK, CUX1, FAM221A, PDIK1L, TPD52L2, TNKS, AP4M1, OAZ1, PKP4, ABCB6, RRAGC, GFER, PFKL, UBTF, KLF3, CYB561D2, SLC25A38, TGIF1, EIF4G1, GOLGA2, ACAT2, OSGIN2, CDKN1B, KAT7, ZNF706, MUS81, TEAD4, CCND1, PIGZ, EOGT, SIPA1L1, THRB, FOSL2, GID8, CYB561A3, TRIM33, CAPN1, IL4R, ARIH1, ZNF383, SPNS1, PJA2, COG8, PDE4C, ISOC1, EPHA2, HELZ, PAPSS2, TRIP10, KCNJ3, SLC6A8, SPEN, RPN1, DCAF8, VEZF1, PELP1, SDR39U1, FOXP1, DHRS4, FAM111A, BTG1, ACIN1, GFRA1, GMPR2, NOP2, RAB22A, RPL7A, UBE2D4, TMEM250, MCF2L, DNAJC21, ANAPC13, PPP1R3E, ALG3, TAX1BP1, CYC1, CLIP1, ZNF2, SHARPIN, THAP4, PRR14, RPN2, TMEM134, VTI1A, RUSC1, NDUFB1, EEF1D, DOCK8, VTI1B, H2AC8, BANF1, RNF6, GFM1, SLF2, ERMP1, IKZF2, MRPL9, TMEM68, MIDN, ISG15, PPP6R1, CTBP1, FOSL1, GABPB2, ANP32A, KDM7A, LEO1, DTNA, THAP7, UIMC1, WDR43, PEX26, FAS, OVCA2, MED22, LRP10, RPS6KB1, MAT2A, LRATD2, PRICKLE4, ECH1, NEK8, EMC8, TOB1, SAMD10, ZFC3H1, OXTR, MZB1, FKBP4, HTT, CHD1L, CLTC, CENPH, OGDH, TMEM242, HDGF, ZBTB35, GPR27, OXR1, RAP2C, FUT8, STX4, CARF, PPM1D, LRBA, RHPN1, CETN3, ATG13, PUF60, TMEM63B, AP1G1, MPDU1, NRP1, TRADD, MMGT1, ERLEC1, MED11, MRPL51, TK1, METTL1, TRIM8, PCDHA11, POLE4, PRKAR1A, U2AF2, POLR3B, RYK, ZNF746, WDR4, SPTSSB, KLLN, RNF167, ST20-MTHFS, CD2BP2, CLPTM1L, LRR1, EPB41L4A, TNFRSF10A, POLG, GOLGA8B, EVL, ARFGEF1, RRM2B, ARF6, EED, ZNRF1, ARHGEF17, CTNNA1, AMN1, NACC1, RPL10, TSGA10, NUP153, GDAP2, CHTOP, PSCA, INO80C, GPBP1L1, MYL6B, SRSF5, WASL, TLCD1, ANKRD12, EEF1A1, TBL3, CSE1L, MAIP1, RPS6KA5, PTOV1, BAZ2B, MYO6, PLD1, DENND4B, ZKSCAN2, ATP2B1, SRCAP, FAM162A, CTDNEP1, PAF1, LAMTOR5, SLC39A6, SIAH2, POLR1D, IFT122, WAPL, LRRC45, DEPDC1, HASPIN, H2BC10, ZNF564, NUCLEOLIN, ZNF598, PCBP1, NECAB1, NR3C1, SRP68, SMURF1, DNAJC2, MON2, YEATS4, MGAT4B, ENTPD6, C12orf57, NSMAF, LACTB, POT1, RBM10, CCT7, SNX11, TIMM29, MRPL14, BLOC1S6, DCAF11, DNAJB1, WDR5, RASAL1, PFN1, CABLES1, TMEM268, LSM1, UBP1, DHRS2, PCNT, DSCC1, CCDC142, REPIN1, ACADVL, BCL2L1, PGGT1B, RAB2B, ANAPC11, BTG3, RALBP1, CISH, NUPR1, PKM, POLR2A, TST, CHMP4A, PPDPF, ARPC1B, NBN, SEC16A, DOLPP1, MOB3A, NUBP1, ARHGAP42, FBXL15, GBE1, TPBG, HNRNPU, CENPB, EEFSEC, ZNF787, CDK10, TRAF4, SGSM2, SIX4, ALDOA, ABI2, PPP1R13L, PRKAB2, DNAJC17, SCNN1A, ICMT, KRT80, FADS1, NFKBIA, HRAS, CELSR2, MAPK6, RIC1, EML2, IRF3, DYNLT2B, ATG12, HNRNPK, FTH1, SLC39A9, VAPA, TATDN2, GLCCI1, SREBF1, ALG13, CA2, COBLL1, TMEM44, GNA14, KAZALD1, MAPT, SF3A1, NFE2L1, SAMD1, CCDC92, TUBB3, GNG5, MRPS2, TAX1BP3, PLEKHN1, UNC50, SPECC1, ALDH16A1, GASK1B, ZFP36, RCCD1, MAD2L2, CHMP2B, PACS2, ALG5, RIN2, NCOA5, ADGRG6, GDI2, TAF5, VPS26C, RBM18, BLOC1S3, ZHX2, EPS15, TGFB2, PPP1R35, ARCN1, RALGPS2, SET, UCKL1, FAM161B, EPS8L2, ZCCHC3, LOXL1, CFAP410, TRIM25, RABIF, TUBA1B, TOE1, CD151, WDFY3, CFL1, MATCAP1, VPS29, CUEDC1, LIG1, SOX12, PIK3R3, MEPCE, RO60, DDX6, MASTL, TFAP4, TSEN54, FXR2, SARAF, EMSY, TFAP2A, ACAP3, INPP1, PARD6B, TERF2IP, PDE6B, XRN2, LGALS8, MISP3, PSME2, MRPL41, PARP9, SETD1A, RESF1, ID4, SLC20A1, CMBL, LTBP1, C2, DAP, ACTR3, SMG1, PLBD1, CUTC, ISOC2, TTC39A, PPIL1, RFXANK, TRIO, EMP3, RBM3, FAHD1, MAP3K9, HK2, SSU72, S100A10, H3-3B, CCDC77, ZBTB2, RAD23B, RPS15, SLC12A2, TMEM43, NR2F2, PATZ1, BCAP31, WHAMM, TSKU, HSPA12A, C9orf40, UQCC5, ZNF428, FZD6, LRRC8A, SGK3, BRD10, NBEAL2, LUC7L, CMTM3, TBK1, PIDD1, LPXN, CANX, LDLR, TUBB, CXXC5, DNASE1L1, MAZ, UBQLN1, FBXL20, CC2D1B, ELF3, CBR3, DCLRE1B, DCTN6, CKAP2L, PPP3CB, IPO4, ZMYND11, GMPPB, SACK1H, CNPPD1, PRMT6, ZBTB11, ZNF561, CERS2, VPS28, NT5C2, CATSPERQ, IGFBP4, D2HGDH, CHSY1, RBMS1, CRPPA, THAP1, NDUFAF6, KCNK15, DHX38, NDUFB11, PRR7, MT-ND2, SNAPIN, DORIP1, THG1L, RFX5, JADE2, ZNF562, VMA22, PRKCH, MRPL48, ZC3H7B, JUP, CCDC59, FAM217B, ZBTB10, ANKRD28, SWSAP1, PSMD6, ID3, COA6, TARS1, DBNDD1, VLDLR, TET2, PEX10, DHX15, USP7, ZNF789, LASP1, SPINT2, DEDD, ADAMTS19, GFOD1, TP53RK, ZBTB42, C17orf67, TP53I13, CAPRIN1, DIAPH1, SESN1, SPATA18, ZC3HAV1L, MPHOSPH9, DHX9, PURA, MARVELD2, THSD4, ELOVL2, SLC12A5, FBXL8, LENG8, WNT4, SNX7, RB1CC1, COX4I1, RMP64, NAA38, MON1A, ABHD11, RAB7A, C6orf136, TMEM64, SFPQ, ZNF837, HCFC1R1, ETV7, METTL8, OBSL1, SUDS3, MARCKS, EXOSC3, CDC42, DPAGT1, MAP3K2, FMN1, ARRDC3, FAM174C, DCAF6, NGRN, ZNF518A, ZNF114, DGKH, SMG7, ZBTB21, FAM193B, RGL2, MIS12, PEMT, S100A14, TRMO, STAG2, POMT2, ARFGEF2, ZNF276, SULF2, PSMC2, EIF2B5, KCNK1, DDX59, MRPL53, FCHO2, SLC25A32, CDC42BPB, CHPF, ATXN7L3B, ZNF529, TMEM102, RMND1, NBR1, APPBP2, PABPC1, PLEKHA7, NDUFAF5, ZNF629, ITFG2, SCAND1, ELK4, PPP1R12C, PAQR4, SLC25A6, PIGX, ITGB1BP1, LEKR1, SH2B1, BTG2, SNRPA, MMAB, NRSN2, THUMPD3, LBX2, DBNL, MAU2, FBXO36, IPPK, REEP5, MCFD2, MAPKAPK3, HTRA2, CHMP2A, SLC35C1, RPL12, CPSF2, TMEM147, KLC2, TMEM238, MYADM, KIAA0319L, ARMC6, PKMYT1, OTUB1, ARL2, RIC8B, MORC3, IRX4, ARID1A, CCNG1, E2F8, PMF1-BGLAP, PLCB3, PDGFB, GTF2A1, SPATS2L, PGAP3, SOCS2, BAZ1A, GOLGA3, STMN3, CTCF, DKK1, TAF3, RBM4B, ATIC, SMAD7, PAWR, RAVER1, ZSWIM4, DDRGK1, RHOBTB3, FBXO8, IRX3, NEBL, SDF2, NUP88, TAF6L, IER2, HSCB, TRIM37, RPS21, PPP4C, ZNF692, CFAP92, THOC7, SLMAP, MAF1, MXD4, DCAF10, PLOD3, SYNGR3, LEMD3, MRPL49, JTB, ACBD4, TUBD1, RNF139, EPS8L1, TMPRSS2, HNRNPL, EHD2, STXBP3, ZNF165, QTGAL, FTSJ3, CKAP4, CBFA2T3, CYB5D2, EIF5A, DCUN1D2, KCMF1, TNFRSF12A, SP3, TMX4, TMSB15B, KLF10, NUDT5, CENPO, CES4A, HEXD, PANK2, PPP4R3A, ZNF335, RHOF, POLE3, FBXO45, RDH10, XBP1, HENMT1, KANSL1, TARBP2, PTMA, ADCY5, ARK2N, RPP38, ELP2, PFKM, ELF2, PCNX1, GALNT4, SKA3, RNF224, TLNRD1, PIK3C2B, SPATA13, DARS1, PRPF40A, TMEM254, ZNF672, ALG12, PBRM1, SESN2, ANAPC16, PRKACA, TNRC18, SACK1B, JMJD6, PTPMT1, PTPN18, ZNF630, RBBP8, AP4B1, TIAM1, ACYP2, TRIP11, NXNL2, TMEM237, RAD1, SARS2, YJU2, PNN, ABHD15, ORC2, NTPCR, PGLS, FUCA2, SEMA3B, STRN3, NT5C, C10orf95, SLC25A5, CLN8, THEM4, GOLGA4, ST7L, SMIM10L1, GPC1, MDM2, PPFIBP2, ZNF703, NHP2, ERI2, AZI2, FNTB, ZNF503, PDGFA, KANK2, SLC1A5, TOR1AIP1, FKBP9, STARD10, CIC, ASH1L, GSE1, AZIN1, CFAP418, BZW1, SCRIB, GET3, UTP18, CALM2, PPP2R3C, STAM2, PEX13, ARHGAP11B, ACTN1, TFPT, ADNP, WTAP, TSLIG3C, ISCA2, PI4KB, C22orf39, SERINC5, CSRP1, PTPN23, MCEE, ESRP2, BTBD7, TLK2, RUFY3, VPS16, SETD7, GRHL2, CNPY3, ZNF668, HDAC4, COG1, TRAPPC2L, RAB5A, BRPF3, DDB2, SETD1B, CDK2AP1, PAN3, MIEF2, C15orf61, ZBTB25, TSTD2, CREM, EXOSC10, C2CD2L, DDX42, FHIP2A, ESRP1, C11orf71, RALY, ZBTB38, KRT8, THEM6, CHTF8, NAGK, MCM3AP, GOLPH3, TZMP1, IMP3, FHDC1, CREG2, GIPC1, CUL5, MYO1B, INKA2, AMIGO2, CD9, DRC8, SS18L1, PDK1, FBXO5, CTDSP1, ALG2, ATXN2L, AMMECR1L, PYCARD, MZT2A, RAB1B, STRN4, SYTL2, LRCH4, KEAP1, CUL4B, TBCB, EPCAM, AAGAB, PRICKLE2, ARPC2, FIZ1, MLST8, FOXA1, RHBDD1, FSTL3, ARID1B, LEMD2, CIB3, DSP, H2AC6, AHR, ZNF740, ARFRP1, NHSL1, HAGHL, DYNLRB2, POLR2I, VGF, YDJC, MBTPS1, CCDC33, ATRAID, SEC24C, TRRAP, ZNF707, ZZEF1, SF1, RPP25, CC2D1A, SEMA3F, TRIM41, NF1, RELL2, CLDN3, KIFC2, CEP44, SLC33A2, ZC3H14, MUTYH, CYTH2, CD164, ZNF33B, EME2, AFF1, BCL10, ZNF423, POU2F1, REEP3, KAT8, CDKN1A, SMIM13, PNKD, PRPF8, DNAAF5, ZIC4, CCDC90B, ZNF623, PHIP, EBAG9, DARS2, TMEM178B, SLC25A22, ZNHIT2, SIX5, TMEM91, TP53, IER5, NCBP1, FAM120AOS, IMMT, TUBGCP2, CENPL, SERTAD4, BCL9L, SCCPDH, SMIM10L2A, COMMD10, ENO3, NFAT5, TJP1, SASH1, PPP1R14B, ZBTB37, CENPN, DTX3L, THBS3, CS, ZNF410, ITPA, BFSP1, CREB3L4, WDR46, LPP, USP5, ARPC5L, LY6D, LTC4S, B3GALNT1, YBX3, NBPF1, POLR2H, NASP, KCTD11, SH3YL1, TRIM13, CDT1, ARMC5, GREB1, F12, ATF5, RDH14, AUP1, EFNA4, RAI1, LONRF2, GLT8D1, MRPL43, CDC42SE1, PPP1R26, PTK7, NEO1, ZBTB7B, TNS2, ARHGDIA, HNRNPA3, FAM174B, LMX1B, FOXD3, SAE1, TPGS1, EIF3L, CTBP2, VMP1, ACTA2, WDR81, GPAT4, REX1BD, PIGW, CC2D2B, ENDOV, RGMB, BRD2, PLPPR2, RBL1, TMEM150A, AP1G2, DHRS3, KIF9, ZBED3, CCNL1, RABGGTA, DOK1, ZNF785, SCNM1, APRT, JUND, PCNX3, SYNCRIP, UBE2D2, TPM1, CHKB, MBNL1, DDX54, DCAF15, POFUT4, PCDHA12, PRDM11, YWHAZ, RXRA, BOK, CFAP119, MIPEP, TLE1, ZNF496, SETD5, ACOT2, TMEM125, NABP1, COL18A1, PGM5, DHX57, BROX, MAPK7, ELF4, FHOD1, RABGAP1, POLRMT, CD81, EXOSC8, ENSA, N4BP2, TMEM258, NFKBIB, JMJD8, UFM1, RHBDF1, THAP6, CYP1B1, RORC, MYL12A, HNRNPAB, KIF23, DAP3, PUSL1, IFT80, LYRM2, PCID2, PCIF1, LCMT2, ACOT4, DMAC2L, NOP14, HEXA, RBM25, MAP4K3, PUS10, PPP4R3B, MTA3, FNDC3A, MIB2, NFKB1, SMPDL3A, HSP90AA1, HOXC13, ATXN1, PCDH10, EIF3A, GIGYF1, MMS19, PRDM6, SMARCE1, DHCR24, GLYCTK, EXO1, TMEM205, LANCL2, LRP11, CCDC91, GBA2, RAC3, CCDC57, LSM14A, LAD1, GUCD1, SLC44A1, ZNF687, BICD1, PRSS22, SMC1A, RNF115, RAD21, CAPN10, KLF4, PTPN2, SMIM29, SCAF11, CIZ1, PNISR, ZNF407, MYG1, MYL6, NHERF1, HCFC1, CELSR1, PTBP3, PPFIA1, FAM169A, KLC4, SRF, SMARCC2, STARD7, ESR1, PUDP, NINJ1, UXT, SYPL1, FEM1B, BAX, TAF1B, TC2N, YES1, ADARB1, KIF22, NDUFAF8, NAA15, PLCG1, CMC2, NANP, ATXN7, EML3, RFNG, IRS1, FAM149B1, N4BP1, SLC61A1, RMDN2, GTF3C4, CD24, NKTR, MVP, UNG, NECTIN2, SBNO1, PYGO2, RHCG, CEP170, MBD5

Column: 41588_2024_2025_MOESM6_ESM.xlsx-Figure3a-Unnamed_0
Genes (29): DHRS3, GDF15, DDB2, BTG2, BBC3, DUSP14, PANK1, ZNF337, CDKN1A, NINJ1, SLC12A4, XPC, SARS1, ASCC3, GPX1, BLOC1S2, MCC, FOSL1, TCAIM, PIDD1, SCRIB, HHAT, AEN, DGKA, TRIP6, BTBD10, RNF19B, SERTAD1, TSKU

Column: 41588_2024_2025_MOESM6_ESM.xlsx-Figure3b-Unnamed_0
Genes (84): MYC, C9orf40, E2F1, PLK1, H2AZ1, TAF5, PKMYT1, HNRNPA3, HMGB3, HMGXB4, FUS, CDC7, RANGAP1, CENPU, ATAD3B, E2F2, JADE1, NASP, NUP35, LMNB1, HNRNPH1, MCM7, SMC4, CCNB2, MASTL, HNRNPF, CDKN2C, DOLPP1, HNRNPAB, KIF23, CSE1L, TCP1, CENPM, NUCKS1, RSRC1, FANCC, SMC1A, SMC5, ACTL6A, RECQL4, ACD, ANLN, DDX39A, TFAP4, CDT1, HMBS, GMNN, POC5, UNG, SLC3A2, SLC25A36, TROAP, UHRF1, WEE1, GTPBP3, LRR1, MCM4, CENPN, PLK4, SUV39H1, TUBA1C, CKAP2, HROB, ARL6IP6, TCEA1, ZNF367, STAG1, MND1, CKAP2L, PBX3, PHF19, SFPQ, KHK, DARS2, DCPS, CENPH, CLSPN, ANP32E, TACC3, GINS3, YEATS4, HMGB1, CKAP5, AGPAT5

Column: 41588_2024_2025_MOESM6_ESM.xlsx-Figure3c-Unnamed_0
Genes (10): RFX5, REV3L, OTUD5, MAF, PNRC1, PLCXD2, CIC, SLC43A2, PIK3IP1, CCNG2

Column: 41588_2024_2025_MOESM12_ESM.xlsx-ExtDataFig2b-gene
Genes (1895): TPBG, IGF2BP2, DDAH1, CCNL1, MAP4K4, RCOR3, TRIM47, ZBTB43, SRCAP, H1-0, HOOK2, SPART, LUC7L, ZDHHC14, KLF12, SAMD4A, CBFB, NME2, OCIAD2, RNH1, RUSC1, EIF4A2, WWP1, GID8, REPIN1, USP9X, MVP, MBD3, TSPAN15, PXDN, HNRNPA3, BICRAL, CGGBP1, FAABTP, ATP5IF1, SPESP1, IBA57, BCL9L, PMEPA1, ARMC6, WDR4, AGA, SOCS2, GSE1, ZNF33A, NHEJ1, NFIB, SLC2A4RG, PRXL2C, ELP2, HLCS, PHF13, TRAF4, ZNF740, SETD9, COQ7, ANKMY1, ALDH16A1, CTDNEP1, PDK1, CKB, AJUBA, APPBP2, ARSG, LONRF1, ZNF608, RABGGTA, PALLD, ARAP3, SPECC1L, ZIC1, DDX39B, OXR1, SHC2, GLI3, IRAK1, YBX3, OARD1, MAZ, SLC25A38, PLCB4, FIZ1, IDH3G, LARP7, FOXO3, LEKR1, UBE2Z, ARAF, ST3GAL1, HS3ST3A1, MRI1, NRSN2, H1-4, UBE2J2, PPP1R18, JADE2, MCM7, AKAP1, C19orf73, CSNK1G2, PLOD2, C11orf71, BBC3, IRX3, PCBD1, DDIT4, P3H3, ZYX, BACC1, FRMD5, NECAB1, SERINC5, GULP1, CDK9, CACNG4, TSC22D1, BTG3, ZIM2, HIPK3, MTHFD1L, POLE4, TFF1, FKBP2, KIF4A, FZD7, GGN, ZMYM2, PRKG1, LCA5, CDK10, WDR89, DET1, RBX1, NCF2, NAGPA, NDUFA6, WRNIP1, PDGFC, HOXA11, MPP7, FBXL8, RPL7A, RNF38, ZNF783, RNF217, TMED1, JAK1, CCDC9B, NDUFS5, PHYH, HES4, TMSB10, ZBTB35, SIPA1L1, INTS10, EEF1E1, RNF103, ATXN1, ZNF672, ACP6, COQ10B, FMC1, SLC35A4, ZNF668, PPP2CA, CDR2, CCDC102A, SP3, PLEC, SPSB2, XRN2, TGIF1, CHLSN, OBSL1, TJP1, GALNT7, ZC3H12A, MDC1, ZNF142, WEE1, CHMP3, CFAP418, PIK3R1, MIF4GD, RNF139, ZFAT, CPSF7, RNF220, FAM217B, CFL2, SIAH1, ACTR1B, DDX11, AMIGO2, LOC128125822, WWTR1, LBX2, PANK1, DCAF11, NEK8, TRIM39, TMEM9B, SRRM2, ADI1, GNAS, NRDC, PTOV1, SPTBN1, UBXN6, WBP4, FOSB, ZNF428, KLHL17, METRNL, NUBP1, MTUS1, DHPS, TPD52L2, TOB1, ATG16L2, SLC29A2, CAPRIN1, FBRS, YAF2, ARID1A, BAX, ACYP1, IL6ST, DCTPP1, IRS1, TOR1AIP1, CDC42SE1, ZNHIT6, TADA2A, CLOCK, COQ10A, RSRP1, HOXA10, CTDSP1, ARID1B, MLLT10, BTG2, TPR, LRBA, ZNF688, MIB1, TEAD4, LRRC8A, NRP1, AP1G2, PHF12, NREP, E2F6, PAX8, RTN4, ZNF532, ZNF394, RANGRF, TMEM17, PDCL3, EFNA5, PSMD8, ASF1A, VWCE, TATDN2, TLK2, TMEM242, BACH1, KIFC2, TET3, LAMA2, SACK1H, KDM6B, LMO4, PPP6R1, PPP1R35, CDKL1, RBMS3, CFAP410, SPRY2, TAF15, RIN2, ASH1L, ZFP36L1, CKAP2, SMG1, MPDU1, LDB1, BRD2, TTC39A, PDE8A, GTF3C2, PLEKHA5, DDX6, PLEKHA7, PFN1, FDXACB1, ALDOA, PHF23, SOX9, SH3GLB1, FKBP9, SMTN, PTMS, CDK12, F12, CEP97, MANEA, MKRN3, ZBTB26, BIN1, FBXO7, SLC7A2, NAPEPLD, MTMR10, PAWR, HNRNPAB, BAG2, CLIP1, ZNF846, CHSY1, SENP1, TCF7L2, CZIB, TAFA5, MARCKS, SOX4, H4C2, SSNA1, GTF2I, RGL2, TBCB, CDH2, FKBP4, ZNF276, DUSP6, TRAPPC13, ELP6, HOXB6, MSL1, GRID1, IFT140, AGPAT5, NHSL3, LGALSL, TENM3, MON1B, INPPL1, NR2F6, CREM, PDCD6IP, MED15, BTBD10, RPL15, FAM168B, RPL28, DDX54, OTUB1, HYI, PEX14, LYPLAL1, TNPO2, GPR137, ENO1, MAB21L2, SH3BGRL3, RIOX1, ARRDC3, CENPM, ALKBH5, ZHX1, RPS21, KLHL24, EEF2, ANP32A, TPM1, PDGFA, LIMD2, COX17, CYC1, DEAF1, CUEDC1, NAV1, BMAL2, ZNF524, EIF4E2, MRPL14, ATN1, SUMO2, ANP32E, CATSPERG, BRPF3, ARL4C, CCDC7, DDB2, SMC1A, CRYM, GABARAPL1, HOXA9, MMADHC, ETV6, GADD45B, GPATCH3, TUBA1B, UBTD2, DPH6, AHNAK, EOGT, GBA2, PTPN18, HMGN2, ANXA5, HGS, CYB5D2, SPCS3, ACTN1, GBE1, ANTKMT, RMND5B, POLR1G, CCNG2, NINL, ACBD5, LOXL1, CUL4B, RPS2, PBX2, RIPK1, ARL6IP4, IDH1, CCT6A, PRKAR1A, NIN, IER5, SF1, TCF20, PIDD1, ADO, MNT, KAZALD1, MRPL51, DPP10, CFL1, SRSF7, ZNF580, TNRC6B, LDHA, PPP3CA, SEMA4C, SPATA6, ARPC2, PIGU, STK11IP, ITGB1BP1, ATP5ME, GTPBP6, XPOT, LARP4B, ITGB1, RSPH3, NRM, SMIM13, ZNF768, HOXC4, SLC25A10, ENY2, MYO1E, SRBD1, GABPB1, PIM3, SLC25A51, MCTS1, ZBTB38, NUDT16L1, RPP40, LYRM2, PCID2, BEND6, QRICH1, SMG7, IL4I1, TNK2, ARHGAP21, SPACA9, CAMTA2, MAPKAPK2, RABGAP1, PKM, NR2F1, SLC3A2, PAN3, SMG6, TCAIM, FAM120AOS, SPOP, ZSWIM4, WTAP, CD2BP2, DDX59, ZBTB47, ANAPC13, TRMO, MRPL27, MIB2, TAGLN2, XPO1, KCNC4, LRFN5, PUF60, HIGD2A, GATA6, MAP3K1, ZNF34, TSPYL4, RPS6KB1, SIRT1, FLRT2, GRB7, ESR1, CCN1, STK35, NDUFAF8, GREB1, GMEB2, PPP1R13L, INHBA, DMAC2L, CHD7, LRP11, DDX31, JADE3, RNF111, VANGL2, CEP135, MICU2, SNX21, KLF3, CCDC78, HDAC9, TSPYL1, PRKCE, S100A10, CREBZF, TAOK1, EPC2, TMEM35B, AVL9, PPIC, SPINT2, SEPHS2, LARP1, RRM2B, FLII, YAP1, NRBP1, TUBB3, LHFPL2, CHD4, ACVR1, CNPY3, CORO2B, FNDC3A, CACNB3, RSRC1, DUSP15, MYO1C, TSC22D2, ZNF181, CCDC97, FNDC10, TLE3, UQCRQ, STAG1, KMT2E, DNAJC13, ZIC2, DBP, FPGS, DOCK8, MBLAC2, CAPN12, FAM110C, CYP20A1, CENATAC, PVR, ZNF423, SENP6, PFN2, ARHGEF25, CDYL2, DHX30, UBC, POLR2H, S100A16, MCC, CAPNS1, PIGW, SAP130, EPHA5, KAT5, NNMT, HIVEP2, ZMYND8, WSB2, PGPEP1, TRIB2, TRIO, EFCC1, NEDD4L, HSPB1, MMS19, MGAT4B, COX5A, WNT5A, MATCAP1, HOXC13, ING1, SNX14, CDT1, HNRNPL, PURA, CDK6, SIRPA, CIRBP, ARF6, S100A2, OTUD4, MIDN, CKAP5, YWHAQ, CD63, TCIRG1, CUL4A, C6orf120, SERPINE1, GSTZ1, SMC4, PSORS1C1, MTHFS, TAF5, GADD45G, SIN3A, SFMBT1, CLDN12, EML3, JDP2, FSCN1, BAG6, CCDC91, GRHL2, TPM2, KIAA1614, EPS8L2, P3H2, ZGPAT, RAC3, SNX5, VPS37C, SLC25A1, ATP8B3, LRRC42, SNX33, LCOR, TSPAN5, AMPD3, NCOA1, ROR2, ZFHX4, KEAP1, EPM2A, EEIG1, POLR1H, PLK4, ABHD12, TMEM107, GOLGB1, MTA2, SMAD2, ANKRD28, PLAU, DLG5, FOXJ2, VPS25, IRF3, MCM4, NUCLEOLIN, UBE2Q2, TRADD, HECTD1, POLRMT, PHLDA2, FRAT2, AMPD2, TST, EPHA2, TAF8, DNAJC17, MSANTD3, CASC3, SLC35C1, GASK1B, HMBS, MEIG1, SGSM2, CCDC92, RBM26, RASAL2, WAC, CXCL3, INPP4B, TTYH3, SLC38A1, PCBP1, CDK14, TRPS1, SMIM29, LMNB1, ELK4, BCAP29, IFRD1, IRF2BPL, ZBTB7B, BAZ1A, SARS1, SPACA6, PTMA, NNT, STAMBP, TMEM181, MYO1B, ELOVL5, RHOC, PSMA4, HNRNPA0, NFYC, CDKN2C, ILRUN, RASEF, RUNX1, ANKRD52, STARD10, PIP5K1A, TUBB6, MASTL, MICALL1, TPI1, AK4, CDIP1, ATP2A2, CHRAC1, TRIL, ZBTB21, MAL2, ANKIB1, ERF, OPA3, PRAME, VRK2, TMEM263, RTL8A, ZFP36, CDK2AP1, RHOF, TRAM2, ZNF33B, SECISBP2, TMEM65, DCPH1, MTFR1L, IGFBP4, NUDT19, NUDT22, PPT2, RABEP2, VASP, ATAD3B, UBE2D3, SMPD1, MEIS2, SMAP1, SYS1, PROSER3, CCT2, KIF1C, CPSF4, ZNF622, LRRC8D, ZNF180, CSRNP1, RASSF7, ADRA2C, GNAQ, FSTL3, ADAMTS6, GPX4, MAN2A2, LDLR, TBKBP1, VPS9D1, BZW1, PUM2, HNRNPK, DDX43, ZNRD2, EEF1D, TLCD1, PAXX, ESRP2, C1orf53, UBE2D4, USF3, NAB1, C10orf143, OGDH, NEK7, ACAT2, ARF5, INAFM1, TCP11L1, SFXN5, ZNF804A, STK32C, THUMPD1, RBBP8, ACBD6, LIPT2, ESYT2, CSRP1, SYDE2, AIDA, ST20-MTHFS, TFIP11, ERBIN, DIDO1, TBX2, MED22, SLC29A1, CTPS1, KHDC1, VGF, GNAI2, YLPM1, PSIP1, PHAX, WAPL, AP1M2, ZNF283, DTWD2, PNKP, PPP1R9B, SUPT7L, EZR, TMEM18, TRIM8, RFNG, TUBA1A, HNRNPH1, PABPN1, BLOC1S2, YBX1, GALNT6, NDST1, PHF2, SIX5, PTPN2, CLCF1, RBM3, TCEA1, ZNF514, CISD2, HOXC10, CEP170, UTRN, DUSP16, PURB, NOC2L, HHAT, GBX2, JUNB, ACP7, GDNF, DARS2, SPINT1, SPPL2A, PPM1M, HCFC1R1, SHMT2, TRAM1, HERC3, ITPK1, ARMCX3, REV3L, SFT2D3, BLOC1S3, TIMM29, YWHAZ, HLA-C, PTS, XBP1, RAB11FIP2, MSL2, FGF11, ZNF432, ASPSCR1, CTBP2, ZNF566, SNAPIN, ATXN2L, EIF1, KAT6B, LASP1, KLF10, RREB1, S1PR5, TDRD3, SOD1, CEP170B, UNG, FBXO11, CDK16, ZBTB2, PAGR1, WBP1L, HDLBP, ZNF790, HMGB1, WDR46, TLN1, SIGLEC15, CREB3L4, FUS, ZZZ3, RO60, KLC2, WWC1, LZIC, NFX1, TBC1D22B, SEPHS1, FAU, FADS1, FUT8, SMARCB1, MICAL2, DAG1, SRF, RUFY2, PFKP, RUNX2, ODF2L, RRM2, ZNF467, MOAP1, CTBP1, DDX3X, ATRAID, CAMK2N1, TXNIP, CCBE1, C19orf53, ARFGEF1, COL18A1, AP1AR, HNRNPU, FLNA, SLC2A12, TMEM231, DALRD3, LPP, CMPK1, MRPL39, FOXA1, LOX, GSN, YARS2, PABIR3, PLEKHA2, KCNIP3, TGFB1, HACL1, BCAR3, CHPF, SENP7, NPDC1, TBCK, NUPR1, LATS1, ARMC5, EEF1A2, ENTPD4, TNFRSF12A, CLCN6, NR4A2, LRIG3, VLDLR, BORCS7, KHNYN, DCPS, USP16, RNF6, ORAI3, DUSP4, CHD3, PTBP3, ARHGEF1, TSPAN4, FAM13B, HP1BP3, POGK, ROGDI, TGFB2, KAT8, HTATSF1, XPC, BCL7B, HNRNPUL2, GORASP1, ACTB, MRPL41, TMEM200C, NANP, TUBGCP6, ZNF644, ST3GAL2, SLC39A6, PPM1A, UBQLN1, PRMT6, TEDC1, HOXC11, ASH2L, NOP53, LRP8, ANKRD17, TM9SF3, MND1, RNF19A, SOX6, EMP3, ST3GAL6, ZNF503, SGK3, TBC1D5, LTBP3, LTBR, SVIL, MRPS34, PCNA, APOLD1, PTPRK, SDC1, TEAD2, SPAG1, GINS3, ZNF219, CDC5L, ANKRD50, MYEOV, GDI2, FZD6, PIGT, RARA, ZNF384, PHF21A, SLC9A8, ADGRG1, PTPN3, METTL25B, USP5, MYB, GABBR1, HSF1, GTF2A1, ABCC10, SYNCRIP, THEM6, MAF1, CENPH, CLSTN3, PHPT1, TFAP2C, PSMC5, USP22, MAST4, ATXN2, DSP, MORC3, VEZF1, SMC2, TFPT, RNPEPL1, PCDH7, PRKAB2, CIB1, NCOA2, ZNF217, WDR7, XKR5, UGCG, SETD5, ANKRD54, IGFL4, MYH9, ZNF827, NDRG2, PPFIBP1, ZFX, TIAL1, ACAP3, MYO19, SLC43A3, ZCCHC18, PLCXD2, RBM6, PKN2, ECHDC1, EIF5, TUFM, CCND1, ASAH1, OCLN, NAV2, ARRDC1, RALBP1, SRSF6, HRAS, MSI2, RBM38, TNNT1, DZIP1L, ZNF592, AFAP1, ANLN, JUND, ZFP36L2, STAM2, MYADM, NFE2L2, PYM1, TRIP11, GPHN, TBC1D17, SCAF8, GYS1, ITPKC, SFPQ, ANAPC15, UBE2M, ATG5, CXXC5, SHB, ERGIC2, PRR14, IL11, DEDD, E2F3, MRC2, NME3, RABAC1, HBP1, IQSEC1, ZNF837, RFK, C1GALT1, NRIP1, ABCA3, MIER1, UBTF, PTRHD1, ATXN7, LAT2, MYL6, ZNF703, DUSP22, ERBB4, VEGFB, NFYA, ZBTB14, ABHD17C, C1orf122, UPF3A, RBM18, OVCA2, PYROXD1, FBXL6, USO1, EVA1C, CRCP, ADCY1, SLC12A2, DNAJB1, FBXO45, PFKL, TACC3, IDUA, PPP1R37, DCAF6, GNG10, NASP, LRP10, CNIH3, CPEB4, SACK1B, TMEM254, SLC48A1, PDLIM7, PTPN12, KLF4, BMP4, NUDT9, TBX3, SETD1A, ZNF579, NR3C1, FHL2, SLC1A5, CLTC, APH1A, ATP8B1, SRSF1, CELSR1, BPTF, POLD4, ZKSCAN2, PLXNB1, IQCJ-SCHIP1, L1CAM, TOE1, RPL12, NUF2, DGKA, DUSP28, PPP1R16A, FHOD1, EBAG9, KLC4, MFGE8, ADRM1, PI4KB, SLC25A5, GRINA, MAP3K2, NPEPPS, IDI1, CREBRF, SLITRK5, RPL26L1, LRRC14, COL4A2, HOXB2, SREBF2, VMP1, RUFY3, SPTSSB, MB21D2, SLC52A2, MMP17, COA6, UNKL, FMN1, KCTD15, ARF3, ADCY5, MRPL58, SLC38A2, ATG3, ARHGAP35, BHLHE40, TOM1, SLC6A8, PIGX, NFKBID, CDC7, HMGA1, HPS4, PAPSS2, BRD4, GABPB2, TIPRL, SOX12, PDLIM4, ERCC1, AOPEP, TGFBR3L, BMP7, CCNO, RPL34, DNAJC9, PDCD10, LGALS1, OAZ1, PSMD2, CALR, ZBTB3, EIF4G3, ZNF687, HEXIM1, AP5S1, JUP, ZNF274, HNRNPD, SRSF2, FTH1, PRR5, PCSK6, TMEM268, RNPS1, SLC19A1, PHF19, N4BP2, CMTM3, MIPEP, C9orf40, KRT8, IGF1R, ING2, WDR6, TLE1, MGA, ZC3H14, ZBTB45, BEX4, FAM114A1, ZBTB11, EVL, ZNF143, DOLPP1, PRORP, STARD7, GNB5, NDUFS8, CBARP, CABLES1, USE1, PKP3, U2AF2, SKIDA1, VAV2, NRXN3, DHX9, SEPTIN9, PRKCH, DMXL1, SUB1, TRIM33, MIS12, DDR1, YY1, GNA14, ZDHHC17, DHRS3, CMC2, DNAJB5, RUFY1, THBS1, SETD1B, HCFC1, CLIP4, SCARB2, AKAP8, EEF1A1, MGAT1, INO80D, ARHGDIA, SLC35H1, PHLDA1, STAG2, SSH3, TRPC1, YTHDF2, RPRD2, ETV4, ZFPL1, TAF5L, TM4SF19, ZNF215, AKT1S1, MROH1, DIS3L, ZEB1, GFRA1, ZNF337, SEH1L, AQP3, ZNF22, AHNAK2, P2RY2, SRSF5, HIVEP1, TMEM53, SCN1B, CDC42EP4, RTL6, H4C16, TMEM135, RASA1, GDF15, ARHGEF3, TBL3, UBA6, WDR82, CD2AP, DNMT1, RPL10, ZDHHC2, SLC61A1, PTP4A2, STARD3, SUN2, KLHL5, ADAMTS19, OTUD5, CDK13, TMEM237, TMEM150A, SMAD7, MRPL43, ARMC10, SERPINH1, PAM, EPHB4, MEPCE, BIRC6, MTIF3, H2AZ1, EIF4G1, RPLP0, CIC, FAM174C, RAB6A, YY1AP1, ELOVL1, GALNT4, HDGF, CERS5, ACTR2, CAPN1, HSCB, ZNF335, ARHGEF17, LACTB, CASD1, MIDEAS, MAF, CETN3, RPS6, UBXN8, LUC7L2, ITFG2, ADCK1, ALG9, RANBP9, SYNE1, BICD2, FOXC1, FOSL2, PRKRA, TLE5, CDC25B, PPP1R3E, MAPK6, UBA5, GSK3B, MLPH, EIF4B, SPHK1, LDLRAD4, TNRC18, PBRM1, LOXL4, CYP1B1, LAYN, H2AC6, AKIRIN2, P4HTM, MAGIX, MEMO1, PCIF1, TUBA1C, CLDN7, MAPK7, ZNF398, NOP56, FBXL14, TENT4A, ITGA3, SESN1, KANSL1L, SH3TC2, ZBTB1, ACTL6A, CCN2, GALNS, TINF2, FANCF, TJP2, RPF1, NFKB1, C2CD5, HOXB9, UXT, DYNC2I2, CNOT6, ITSN2, CARD18, ZHX3, PCGF2, PMF1-BGLAP, ZCCHC3, TAGLN, MBOAT7, RRBP1, AZI2, ATXN7L3, TDG, PAN2, SIX4, PHTF1, GADD45A, BAZ2A, COL6A2, MOB1A, HMG20B, FBXW5, CLDN4, EFHC1, METTL21A, PATZ1, SEMA3C, KLHL42, STN1, CAAP1, MDM4, PKMYT1, AAK1, GGNBP2, ATP6AP1, HOOK3, PRSS16, TFAP2A, RFX7, HMGA2, SEC63, NEMP2, POC1B, NR2F2, UGP2, LEMD3, GMPR2, ZNF706, LRATD2, GMPPB, CHMP4A, PBX3, RPS20, PCGF1, FOXP1, DAZAP2, NAA35, FOSL1, PPDPF, WDFY3, UQCC3, ZBTB7A, ZHX2, TRIOBP, SLC22A5, PPP1R11, ATP13A1, HDGFL3, GLYCTK, PQBP1, BTG1, TMEM91, CDKN1A, ABI3, TNFRSF10B, RSBN1L, ASPH, CEP95, ZNF41, TEP1, BICD1, HERPUD2, WDR13, KANSL1, RABGEF1, MN1, TBL1XR1, P3H4, STUB1, STX3, FAM89B, NOL3, GCFC2, SLC20A2, PHC1, RAD23B, ARHGEF11, CD151, TARBP2, PDCD1LG2, LSP1, EDEM1, RPS18, ARSJ, IRF2BP2, ATF7IP, HSPA12A, SLC22A4, TRIB3, CRIM1, RBM12B, IQCK, KMT2D, CHPF2, CUX1, EXOC5, PPIL2, KATNAL1, COBLL1, SPG21, VGLL4, IL15, KMT5C, SPAG7, NCOR2, HIRIP3, NUP62, NAA38, TSHZ3, TMEM87A, AFF1, COG1, ASCL2, ID3, MAPK1IP1L, TSTD2, MGME1, PPP1R14B, PGBD2, MYC, HOXD8, BRMS1L, DOCK5, ARID2, ZNF75A, DNAJB12, PABIR2, CYB561, CREG2, ASXL1, LGALS8, TMEM167B, BRD9, NIPSNAP3A, DIMT1, SAMD1, NFE2L1, SLC39A4, GNG12, MARVELD1, SNUPN, SDR39U1, KDM2B, AFF4, CARF, SMAGP, JADE1, N4BP3, EDIL3, SLC25A24, ZNF48, GLUL, GAPDH, C2orf42, ISCA1, MTMR9, PNPLA6, ATF5, AEN, ZC3H7A, GLI2, TMEM64, NFKBIA, FAM193B, NT5C, MCFD2, PDE1C, PPP1R15A, ISG20L2, ENDOV, DDX5, USPL1, SATB2, SGMS1, COPS6, PEMT, ULK3, TSKU, RIC8A, JMJD8, NDUFB11, USF2, RHBDF1, AUP1, DPY19L3, FAM111A, CDC42BPG, PHYKPL, CREBBP, TRIQK, TROAP, TXNDC15, PTCH1, MATCAP2, LANCL2, MAP3K6, POFUT4, HSP90AB1, ARHGEF40, PUS10, CLSPN, CHTF8, AASDH, RSAD1, GPX1, ZMIZ1, DNAJC28, STAT6, FANCC, TUBB, CCND2, DPP9, SMAD5, LAMB3, PATJ, PAFAH1B3, COMTD1, RFX5, LAD1, TTL, MRPL20, ACTG1, TMBIM4, CD24, CYB561D2, GLUD1, CNOT2, GPAT4, FSIP1, ORMDL1, NMD3, NCSTN, RECQL4, DKK1, KPNB1, PKP4, ZFP62, KCMF1, MAGEF1, SMARCA2, RPL35, PPP2R3C, TPM4, SNRNP35, COPS3, ZNF236, HEATR6, TP53, WBP1, ZNF367, EP300, DLG1, CNN2, NINJ1, TRIP12, VARS1, SPRED2, NPNT, ANKRD12, NCOA3, BNIP3L, ZNF114, PPFIA1, MZF1, ZNF713, RAP2C, RHPN1, FUCA2, CPEB1, SLC26A6, UBE2R2, RPL13, DYRK1A, PDP1, ERMP1, PNN, ZFP69B, RAB27A, PPP2R5A, GAS6, PNRC1, LENG8, ME3, ABHD5, MBOAT1, SLC30A1, SLC43A2, POLR2I, VEGFA, GPX8, GSDME, DNAJB6, PRRT2, RPS19, ZFP64, MBNL1, RHOQ, MISP3, CENPN, SIM2, CLASP1, DHRS12, CYCS, SINHCAF, SLC25A6, EIF4G2, CNN3, PIK3R2, CCNI, STX4, NIF3L1, JAG2, MRPL48, NIPAL1, CCDC171, MLST8, RBBP6, MYL12B, TMEM214, MLLT6, PYGO1, RING1, SP1, SRRT, TP53I13, IGFBP7, INO80B, CDK17, SOS1, ENSA, DRAP1, SRSF8, RAB13, ANP32B, MSH3, VEGFC, SERTAD1, UNK, MUS81, CSE1L, AGPS, UHRF1, HMGXB4, WDR26, SKIL, DLX1, BCL2L1, C8orf82, HAGH, ZNF496, TULP4, SREBF1, SMG9, FBXL17, SOWAHC, PDE7A, VPS4B, MAP7D1, OSBPL11, BCAP31, MIEF2, ADNP, MRPS2, SSU72, CREBL2, PTGES3, SMARCD1, ZNF692, KPTN, ANXA2, PPP3CB, HNRNPF, SPIN1

Column: 41588_2024_2025_MOESM16_ESM.xlsx-ExtDataFig7a-Unnamed_0
Genes (24): DHRS3, GDF15, SLC12A4, RNF19B, SERTAD1, BTG2, FOSL1, HHAT, PIDD1, HRAS, CDKN1A, TRIP6, NINJ1, SARS1, ASCC3, TSKU, DOCK8, PANK1, AEN, XPC, BBC3, ZNF337, BLOC1S2, DDB2

Column: 41588_2024_2025_MOESM16_ESM.xlsx-ExtDataFig7b-Unnamed_0
Genes (58): FUS, MCM7, ARL6IP6, MND1, SLC25A36, CDT1, PHF19, KIF23, TFAP4, STAG1, WEE1, CENPU, TROAP, CKAP5, RSRC1, YEATS4, UHRF1, SMC4, PLK1, MCM4, CENPM, SUV39H1, MASTL, TCEA1, CDC7, ANP32E, ZNF367, LRR1, H2AZ1, FANCC, CCNB2, HMBS, KHK, NASP, PLK4, SMC1A, ACD, GINS3, C9orf40, UNG, RECQL4, POC5, ANLN, CKAP2L, CDKN2C, HMGB1, CENPN, GMNN, CLSPN, HNRNPA3, CSE1L, HROB, CENPH, TNPO2, PKMYT1, MYC, DARS2, NUCKS1
